Gene lists read by software from the paper's tables and supplementary files (Rummagene). Names were converted to human gene symbols, whatever the organism studied; row order is not kept.

Genes (14): CCL5, CXCL10, CXCL9, ERV3-1, GAPDH, HLA-A, HLA-B, HLA-C, IFNB1, SPANXB1, STING1, SYN1, TAP1, TAP2
Column: 41401_2025_1639_MOESM1_ESM.docx-0-Gene

Paper: PMC12764874
